Paper: PMC6075762
Gene lists read by software from the paper's tables and supplementary files (Rummagene). Names were converted to human gene symbols, whatever the organism studied; row order is not kept.

Column: pone.0201780.s002.xlsx-ImmediateRecall-pID; pone.0201780.s002.xlsx-PropRetentionScores-pID
Caption: 2-Back task. Supporting information on individual and collated recall performance can be found under **S2 Dataset**  Recall dataset.Excel file containing 1) immediate and delayed recall data of individual participants, 2) Immediate Recall scores across participants and 3) Proportional Retention scores across participants. Information on age, gender, counterbalancing, and statistical tests is also added.(XLSX)  Click here for additional data file
Genes (19): FAU, HTR1E, PSMD1, RPS13, RPS15, RPS16, RPS17, RPS18, RPS19, RPS20, RPS21, RPS23, RPS24, RPS25, RPS26, RPS27, RPS28, RPS29, RPS5
